Paper: PMC8102190
Source: Rummagene, which extracts columns of genes from supplementary tables. Genes are given as human symbols even where the study used another organism, and not in the table's order.

Column: 41375_2021_1171_MOESM1_ESM.docx-0-Supplementary_Table_1_Antibodies_for_the_diagnosis_of_TAM_by_flow_cytometry
Caption: GATA1 mutations analysis, meta-analysis of DS-TAM clinical studies, and statistical analysis were described in **Supplementary methods**  Supplementary Information
Genes (11): ANPEP, CD33, CD34, CD36, CD4, CD7, ITGA2B, ITGB3, KIT, NCAM1, PTPRC

Column: 41375_2021_1171_MOESM1_ESM.docx-1-Supplementary_Table_2_Antibodies_for_the_flow_cytometric_minimal_residual_disease_measurement
Caption: GATA1 mutations analysis, meta-analysis of DS-TAM clinical studies, and statistical analysis were described in **Supplementary methods**  Supplementary Information
Genes (8): CD33, CD34, CD36, CD7, ITGA2B, KIT, NCAM1, PTPRC
